Source: Rummagene, which extracts columns of genes from supplementary tables. Genes are given as human symbols even where the study used another organism, and not in the table's order.

Genes (32): HLA-B, FBLN1, EEF1A2, CLU, PTGS1, ITGB2, APOD, APOC3, KNG1, BNC2, PRDX2, LPA, CD99, APOC1, CALM1, OIT3, CFHR5, RAB5C, CD81, GNB1, RPL8, CFHR1, APOA2, CYBB, PON1, LALBA, SSC5D, EFEMP1, VAMP3, APOC2, APOM, APOE
Column: 00658-2020.nxml--Gene_name
Caption: 43 proteins were downregulated in patients with COPD compared with those in healthy controls (**table 1**)  Significantly upregulated proteins in serum extracellular vesicles of patients with COPD compared with those of healthy controls by t-testAPOC1CFHR1APOC2CFHR5HLA-BFBLN1ITGB2LPABNC2CD81APOC3APOECD99KNG1SSC5DPRDX2PON1OIT3CALM1EEF1A2LALBAGNB1CYBBAPOA2APODAPOMPTGS1CLURPL8EFEMP1RAB5CVAMP3

Paper: PMC7983195
